Source: Rummagene, which extracts columns of genes from supplementary tables. Genes are given as human symbols even where the study used another organism, and not in the table's order.

Genes (1612): ABCC1, ABCC4, ABCD1, ABCD2, ABCF1, ABHD12, ABR, ACE2, ACER3, ACKR1, ACKR2, ACKR3, ACKR4, ACO1, ACOD1, ACP5, ACTA1, ACTG1, ACVR1, ACVR1B, ACVR1C, ACVR2A, ACVR2B, ACVRL1, ADA, ADA2, ADAM8, ADAMTS12, ADAR, ADCY1, ADCY7, ADCY8, ADCYAP1, ADCYAP1R1, ADGRE2, ADGRE5, ADIPOQ, ADIPOR1, ADIPOR2, ADM, ADM2, ADORA1, ADORA2A, ADORA2B, ADORA3, ADRB1, ADRB2, AEN, AFAP1L2, AGER, AGRP, AGT, AGTR1, AGTR2, AHCY, AHNAK, AHSG, AIF1, AIM2, AIMP1, AKNA, AKT1, AKT2, AKT3, ALB, ALCAM, ALOX15, ALOX5, AMBN, AMELX, AMH, AMHR2, ANGPT1, ANGPT4, ANGPTL1, ANGPTL2, ANGPTL3, ANGPTL4, ANGPTL5, ANGPTL6, ANGPTL7, ANO6, ANXA1, ANXA6, AOAH, AOC3, AP3B1, APCS, APLN, APLNR, APOA1, APOA2, APOBEC3A, APOBEC3C, APOBEC3F, APOBEC3H, APOD, APOE, APOH, APOL2, APOL3, APOM, APP, APPL1, APPL2, AQP9, AR, AREG, AREL1, ARG2, ARRB1, ARTN, ASH1L, ASS1, ATM, ATP2B1, ATRN, AVP, AVPR1A, AVPR1B, AVPR2, AXL, AZGP1, AZU1, B2M, B4GALT1, BACE2, BACH2, BAP1, BCL10, BCL3, BCL6, BCL6B, BCR, BDKRB1, BDKRB2, BDNF, BECN1, BIRC2, BIRC3, BIRC5, BLNK, BMP1, BMP10, BMP15, BMP2, BMP3, BMP4, BMP5, BMP6, BMP7, BMP8A, BMP8B, BMPR1A, BMPR1B, BMPR2, BPHL, BPIFA2, BRD4, BRD8, BST1, BST2, BTC, BTK, C1QA, C1QTNF12, C1QTNF3, C2CD4A, C2CD4B, C3, C3AR1, C4A, C4B, C5, C5AR1, C5AR2, CACYBP, CALCA, CALCB, CALCR, CALCRL, CALR, CAMK1D, CAMK4, CAMP, CANX, CARD11, CARD18, CASP1, CASP12, CASP4, CASP5, CAT, CBL, CBLB, CBLC, CCK, CCL1, CCL11, CCL13, CCL14, CCL15, CCL16, CCL17, CCL18, CCL19, CCL2, CCL20, CCL21, CCL22, CCL23, CCL24, CCL25, CCL26, CCL27, CCL28, CCL3, CCL3L1, CCL3L3, CCL4, CCL4L1, CCL4L2, CCL5, CCL7, CCL8, CCN1, CCN2, CCN3, CCN4, CCR1, CCR10, CCR2, CCR3, CCR4, CCR5, CCR6, CCR7, CCR8, CCR9, CCRL2, CD14, CD160, CD163, CD180, CD1A, CD1B, CD1C, CD1D, CD1E, CD200, CD200R1, CD200R1L, CD247, CD28, CD320, CD36, CD37, CD3E, CD4, CD40, CD40LG, CD44, CD46, CD47, CD53, CD5L, CD6, CD68, CD70, CD74, CD79A, CD79B, CD81, CD86, CD8A, CD8B, CD96, CDH1, CDH5, CDK19, CDK4, CDKN2A, CDNF, CDO1, CEBPA, CEBPB, CELA1, CER1, CERS6, CGA, CGB1, CGB2, CGB3, CGB5, CGB7, CGB8, CHGA, CHGB, CHI3L1, CHIA, CHID1, CHIT1, CHP1, CHP2, CHST1, CHST2, CHST4, CHUK, CIITA, CKLF, CLCF1, CLDN4, CLEC11A, CLEC7A, CLOCK, CLU, CMA1, CMKLR1, CMTM1, CMTM2, CMTM3, CMTM4, CMTM5, CMTM6, CMTM7, CMTM8, CNR1, CNR2, CNTF, CNTFR, CORO1A, CORT, CREB1, CREB3L3, CRH, CRHBP, CRHR1, CRHR2, CRIM1, CRIPTO, CRIPTO3, CRLF1, CRLF2, CRLF3, CRP, CRTAM, CSF1, CSF1R, CSF2, CSF2RA, CSF2RB, CSF3, CSF3R, CSH1, CSH2, CSHL1, CSK, CSPG5, CSRP1, CSRP3, CST4, CST7, CTF1, CTLA4, CTNNBIP1, CTSB, CTSC, CTSE, CTSG, CTSL, CTSS, CUEDC2, CX3CL1, CX3CR1, CXCL1, CXCL10, CXCL11, CXCL12, CXCL13, CXCL14, CXCL16, CXCL17, CXCL2, CXCL3, CXCL5, CXCL6, CXCL8, CXCL9, CXCR1, CXCR2, CXCR3, CXCR4, CXCR5, CXCR6, CYBA, CYBB, CYLD, CYP19A1, CYP26B1, CYP4F11, CYSLTR1, CYSLTR2, DAB2IP, DAGLA, DAGLB, DAXX, DCK, DDT, DDX17, DEFA1, DEFA3, DEFA5, DEFB1, DEFB103B, DEFB104A, DEFB114, DEFB4A, DES, DHX58, DHX9, DKK1, DLG1, DLL4, DMBT1, DNASE1, DNASE1L3, DOCK2, DOCK8, DPEP1, DROSHA, DUOX2, DUOXA1, DUOXA2, DUSP10, DUSP3, EBI3, ECD, ECM1, EDN1, EDN2, EDN3, EDNRA, EDNRB, EED, EGF, EGFR, EIF2AK1, EIF2AK2, ELANE, ELAVL1, ELF3, ELN, ENDOU, ENG, ENPP3, EPGN, EPHA2, EPHB1, EPO, EPOR, EPPIN, EREG, ESM1, ESR1, ESR2, ESRRA, ESRRB, ESRRG, ETS1, EZR, F11R, F12, F2, F2R, F2RL1, F3, F8, FABP4, FAM3B, FAM3C, FAM3D, FANCA, FANCD2, FASLG, FCER1G, FCGR2B, FCGR3A, FCGR3B, FCGRT, FCN2, FEM1A, FFAR2, FFAR3, FFAR4, FGA, FGF1, FGF10, FGF11, FGF12, FGF13, FGF14, FGF16, FGF17, FGF18, FGF19, FGF2, FGF20, FGF21, FGF22, FGF23, FGF3, FGF4, FGF5, FGF6, FGF7, FGF8, FGF9, FGFR1, FGFR2, FGFR3, FGFR4, FGFRL1, FGL2, FGR, FIGNL2, FLT1, FLT3, FLT3LG, FLT4, FN1, FNDC4, FOLR2, FOS, FOXF1, FOXP1, FOXP3, FPR1, FPR2, FPR3, FSHB, FSHR, FURIN, FUT7, FYB2, FYN, GAL, GALP, GALR2, GALR3, GAST, GATA3, GBA1, GBP2, GBP5, GCG, GCGR, GDF1, GDF10, GDF11, GDF15, GDF2, GDF3, GDF5, GDF6, GDF7, GDF9, GDNF, GFAP, GGT1, GGT5, GH1, GH2, GHR, GHRH, GHRHR, GHRL, GHSR, GIP, GIPR, GJA1, GKN1, GLP1R, GLP2R, GMFB, GMFG, GNAI1, GNLY, GNRH1, GNRH2, GNRHR, GPER1, GPHA2, GPHB5, GPI, GPR17, GPR31, GPR32, GPR33, GPR4, GPR68, GPRC5B, GPS2, GPSM3, GPX1, GPX4, GRB2, GREM1, GREM2, GRK2, GRN, GRP, GSDMD, GSTP1, GUCA2A, GZMA, GZMB, H2BC1, HAMP, HAVCR2, HBEGF, HCAR2, HCK, HDAC1, HDAC4, HDAC5, HDAC9, HDGF, HDGFL3, HFE, HGF, HIF1A, HK1, HLA-A, HLA-B, HLA-C, HLA-DMA, HLA-DMB, HLA-DOA, HLA-DOB, HLA-DPA1, HLA-DPB1, HLA-DQA1, HLA-DQA2, HLA-DQB1, HLA-DRA, HLA-DRB1, HLA-DRB3, HLA-DRB4, HLA-DRB5, HLA-E, HLA-F, HLA-G, HMGB1, HMGB2, HMOX1, HNF4A, HNF4G, HNRNPA0, HP, HPR, HRAS, HRG, HRH1, HRH4, HSPA1A, HSPA1B, HSPA1L, HSPA2, HSPA4, HSPA5, HSPA6, HSPD1, HSPG2, HTN3, HTR1A, HTR3A, HTR3B, HTR3C, HTR3D, HTR3E, HYAL1, HYAL2, HYAL3, IAPP, ICAM1, ICAM2, ICOS, IDO1, IFI16, IFIH1, IFNA1, IFNA10, IFNA13, IFNA14, IFNA16, IFNA17, IFNA2, IFNA21, IFNA4, IFNA5, IFNA6, IFNA7, IFNA8, IFNAR1, IFNAR2, IFNB1, IFNE, IFNG, IFNGR1, IFNGR2, IFNK, IFNL1, IFNL2, IFNL3, IFNLR1, IFNW1, IGF1, IGF1R, IGF2, IGF2R, IGFBP4, IGH, IGK, IGL, IKBKB, IKBKE, IKBKG, IL10, IL10RA, IL10RB, IL11, IL11RA, IL12A, IL12B, IL12RB1, IL12RB2, IL13, IL13RA1, IL13RA2, IL15, IL15RA, IL16, IL17A, IL17B, IL17C, IL17D, IL17F, IL17RA, IL17RB, IL17RC, IL17RD, IL17RE, IL18, IL18R1, IL18RAP, IL19, IL1A, IL1B, IL1R1, IL1R2, IL1RAP, IL1RN, IL2, IL20, IL20RA, IL20RB, IL21, IL21R, IL22, IL22RA1, IL22RA2, IL23A, IL23R, IL24, IL25, IL26, IL27, IL27RA, IL2RA, IL2RB, IL2RG, IL3, IL31, IL31RA, IL32, IL33, IL33R, IL34, IL36A, IL36B, IL36G, IL36R, IL36RN, IL37, IL38, IL3RA, IL4, IL4R, IL5, IL5RA, IL6, IL6R, IL6ST, IL7, IL7R, IL9, IL9R, ILK, INHA, INHBA, INHBB, INHBC, INHBE, INS, INS-IGF2, INSL3, INSL4, INSL5, INSL6, INSR, IRAK2, IREB2, IRF1, IRF3, IRF5, IRF7, IRF9, IRGM, ISG15, ISG20, ISG20L2, ISL1, ITCH, ITGA2, ITGAL, ITGAM, ITGAV, ITGB2, ITGB6, ITIH4, ITPKB, JAG1, JAG2, JAK1, JAK2, JAM3, JUN, JUND, KARS1, KCNH2, KDM6B, KDR, KIR2DL1, KIR2DL2, KIR2DL3, KIR2DL4, KIR2DL5A, KIR2DS1, KIR2DS3, KIR2DS4, KIR2DS5, KIR3DL1, KIR3DL2, KIT, KITLG, KL, KLF4, KLKB1, KLRC1, KLRC2, KLRC3, KLRD1, KLRG1, KLRK1, KNG1, KPNA6, KRAS, KRT1, KRT16, LACC1, LACRT, LALBA, LANCL1, LAT, LBP, LCK, LCP2, LDLR, LECT2, LEFTY1, LEFTY2, LEP, LEPR, LGALS3, LGALS9, LGR4, LGR5, LGR6, LHB, LHCGR, LIAS, LIF, LIFR, LILRA5, LIMS1, LIPA, LMBR1, LOC102723407, LOC102724197, LOC102724971, LOXL3, LPCAT3, LPL, LRFN5, LRP1, LRRC19, LRRK2, LRSAM1, LTA, LTB, LTB4R, LTB4R2, LTBP1, LTBP2, LTBP3, LTBP4, LTBR, LXN, LY75, LY86, LY96, LYN, LYZ, MACIR, MALT1, MANF, MAP2K1, MAP2K2, MAP2K3, MAP3K14, MAP3K8, MAPK1, MAPK13, MAPK14, MAPK3, MAPK7, MAPK8, MAPKAPK2, MAPT, MARCO, MASP1, MASP2, MBL2, MC1R, MC2R, MC3R, MC4R, MCHR1, MCHR2, MCOLN2, MCPH1, MDK, MEF2C, MEFV, MEP1B, MET, METRNL, MFHAS1, MGLL, MGST2, MIA, MIF, MLN, MLNR, MMP25, MMP26, MMP3, MMP8, MMP9, MPL, MPO, MR1, MRGPRX1, MS4A2, MSMP, MSN, MSR1, MSTN, MTNR1A, MTNR1B, MUC4, MVK, MX2, MYD88, MYDGF, MYH9, MYLK3, NAIP, NAMPT, NAPEPLD, NCK2, NCOR2, NCR1, NCR2, NCR3, NDFIP1, NDP, NDRG1, NDST1, NEDD4, NENF, NEO1, NFAM1, NFAT5, NFATC1, NFATC2, NFATC3, NFATC4, NFE2L1, NFE2L2, NFKB1, NFKBIA, NFKBIB, NFKBID, NFKBIE, NFKBIZ, NFRKB, NFX1, NGF, NGFR, NLRC3, NLRC4, NLRP1, NLRP10, NLRP12, NLRP2, NLRP3, NLRP4, NLRP6, NLRP7, NLRP9, NLRX1, NMB, NMBR, NMI, NOD1, NOD2, NODAL, NOS1, NOS2, NOTCH1, NOTCH2, NOX1, NOX3, NOX4, NOX5, NPFF, NPPA, NPPB, NPPC, NPR1, NPR3, NPTN, NPY, NPY5R, NR0B1, NR0B2, NR1D1, NR1D2, NR1H2, NR1H3, NR1H4, NR1I2, NR1I3, NR2C1, NR2C2, NR2E1, NR2E3, NR2F1, NR2F2, NR2F6, NR3C1, NR3C2, NR4A1, NR4A2, NR4A3, NR5A1, NR5A2, NR6A1, NRAS, NRG1, NRG2, NRG3, NRG4, NRP1, NRP2, NRROS, NRTN, NT5E, NTF3, NTF4, NTS, NUDT6, NUPR1, OAS1, ODAM, OGFR, OGG1, OGN, OLR1, OPRD1, OPRK1, OPRL1, OPRM1, ORM1, ORM2, OSGIN1, OSM, OSMR, OSTN, OTULIN, OXT, OXTR, P2RX1, P2RX7, PAK1, PARK7, PARP4, PBK, PCK1, PCSK1, PCSK2, PDCD1, PDCD4, PDCD6IP, PDE2A, PDF, PDGFA, PDGFB, PDGFC, PDGFD, PDGFRA, PDGFRB, PDGFRL, PDIA3, PDK1, PDYN, PENK, PER1, PF4, PF4V1, PGC, PGF, PGLYRP1, PGLYRP2, PGR, PGRMC2, PIK3AP1, PIK3CA, PIK3CB, PIK3CD, PIK3CG, PIK3R1, PIK3R2, PIK3R3, PIK3R5, PJA2, PLA2G2A, PLA2G2D, PLA2G2E, PLA2G3, PLA2G4B, PLA2G4C, PLA2G7, PLAA, PLAAT4, PLAU, PLAUR, PLCG1, PLCG2, PLD3, PLD4, PLGRKT, PLP1, PLSCR1, PLXNA1, PLXNA2, PLXNA3, PLXNA4, PLXNB1, PLXNB2, PLXNB3, PLXNC1, PLXND1, PMCH, PML, PNMA1, PNOC, POLB, POMC, PPARA, PPARD, PPARG, PPBP, PPIA, PPP3CA, PPP3CB, PPP3CC, PPP3R1, PPP3R2, PPP4C, PPY, PRCP, PRDX1, PRDX2, PRDX5, PRF1, PRKAR1A, PRKCD, PRKCQ, PRKCZ, PRKD1, PRL, PRLH, PRLHR, PRLR, PROC, PROK1, PROK2, PRTN3, PSEN1, PSMA1, PSMA6, PSMB4, PSPN, PSTPIP1, PTAFR, PTGDR, PTGDR2, PTGDS, PTGER1, PTGER2, PTGER3, PTGER4, PTGES, PTGFR, PTGIR, PTGIS, PTGS1, PTGS2, PTH, PTH1R, PTH2, PTH2R, PTHLH, PTK2, PTK2B, PTN, PTPN11, PTPN2, PTPN6, PTPRC, PTPRJ, PTX3, PXK, PYCARD, PYDC2, PYY, QRFP, RABEP1, RABEP2, RAC1, RAC2, RAC3, RARA, RARB, RARG, RARRES2, RASGRP1, RB1, RBPJ, REG1A, REG3A, REG3G, REL, RELA, RELB, RETN, RETNLB, RHBDD3, RHOH, RICTOR, RIPK1, RIPK2, RLN1, RLN2, RLN3, RNASE2, RNASE3, RNASE7, RNASEL, ROBO1, ROBO2, ROBO3, RORA, RORB, RORC, RPS19, RPS6KA4, RPS6KA5, RSAD2, RXFP1, RXFP2, RXFP3, RXRA, RXRB, RXRG, S100A12, S100A6, S100A8, S100A9, S1PR1, S1PR2, S1PR3, SAA1, SAA2, SAA4, SBDS, SBNO2, SCG2, SCGB1A1, SCGB3A1, SCIMP, SCN9A, SCRIB, SCT, SCTR, SCUBE1, SCYL1, SCYL3, SDC1, SDC2, SDC3, SDC4, SECTM1, SEH1L, SELE, SELENOS, SELP, SEMA3A, SEMA3B, SEMA3C, SEMA3D, SEMA3E, SEMA3F, SEMA3G, SEMA4A, SEMA4B, SEMA4C, SEMA4D, SEMA4F, SEMA4G, SEMA5A, SEMA5B, SEMA6A, SEMA6B, SEMA6C, SEMA6D, SEMA7A, SEMG1, SEMG2, SEPTIN7, SERPINA1, SERPINA3, SERPINC1, SERPINE1, SERPINF1, SERPINF2, SETD6, SGMS1, SH3BP2, SHARPIN, SHC1, SHC2, SHC3, SHC4, SHPK, SIGIRR, SIGLEC1, SIGLEC10, SIRPA, SIRT1, SKAP1, SKIC2, SLAMF8, SLC11A1, SLC29A3, SLC7A11, SLC7A2, SLIT1, SLIT2, SLURP1, SMAD1, SMAD3, SMO, SMPDL3B, SNAP23, SNCA, SNX27, SNX4, SOCS1, SOCS3, SOCS5, SOCS6, SOD1, SORT1, SOS1, SOS2, SP1, SPATA2, SPHK1, SPINK5, SPP1, SRC, SST, SSTR1, SSTR2, SSTR5, STAB1, STAB2, STAP1, STARD7, STAT1, STAT3, STAT5B, STC1, STC2, STING1, STK39, STOML2, STX7, SUCNR1, SYK, SYT11, SYTL1, TAC1, TAC4, TACR1, TAFA1, TAFA2, TAFA3, TAFA4, TAFA5, TANK, TBC1D23, TBK1, TBXA2R, TCF7L2, TCIRG1, TCP1, TEK, TFR2, TFRC, TG, TGFA, TGFB1, TGFB2, TGFB3, TGFBR1, TGFBR2, TGFBR3, TGM2, THBS1, THEMIS2, THPO, THRA, THRB, TICAM1, TICAM2, TIE1, TIMP1, TIPE2, TIRAP, TK2, TKFC, TLR1, TLR10, TLR2, TLR3, TLR4, TLR5, TLR6, TLR7, TLR8, TLR9, TMIGD3, TMPRSS6, TMSB4X, TNC, TNF, TNFAIP3, TNFAIP6, TNFRSF10A, TNFRSF10B, TNFRSF10C, TNFRSF10D, TNFRSF11A, TNFRSF11B, TNFRSF12A, TNFRSF13B, TNFRSF13C, TNFRSF14, TNFRSF17, TNFRSF18, TNFRSF19, TNFRSF1A, TNFRSF1B, TNFRSF21, TNFRSF25, TNFRSF4, TNFRSF6B, TNFRSF8, TNFRSF9, TNFSF10, TNFSF11, TNFSF12, TNFSF13, TNFSF13B, TNFSF14, TNFSF15, TNFSF18, TNFSF4, TNFSF8, TNFSF9, TNIP1, TNIP2, TNIP3, TOLLIP, TOR2A, TPM2, TPST1, TPT1, TRADD, TRAF3, TREM1, TREM2, TREX1, TRH, TRHR, TRIL, TRIM22, TRIM27, TRIM5, TRPV1, TRPV4, TSC1, TSHB, TSHR, TSLP, TSPAN2, TTBK1, TUBB3, TUSC2, TXK, TXLNA, TYK2, TYMP, TYRO3, TYROBP, UCN, UCN2, UCN3, UFL1, UGT1A1, UNC13D, UNC93B1, USP18, UTS2, UTS2B, VAMP7, VAMP8, VAV1, VAV2, VAV3, VCAM1, VDR, VEGFA, VEGFB, VEGFC, VEGFD, VGF, VIM, VIP, VIPR1, VIPR2, VNN1, VPS35, VTN, WDR83, WFDC1, WNT5A, XCL1, XCL2, XCR1, XIAP, ZAP70, ZBP1, ZC3H12A, ZMPSTE24, ZNF580, ZP3, ZYX
Column: 13578_2022_848_MOESM5_ESM.xls-Sheet1-Gene_The_symbol_names_of_genes
Caption: To analyze potential immune functions, we extracted 2073 immune-related genes (Additional file **5**)  Additional file 5. The table of the immune-related gene

Paper: PMC9306236
